Paper: PMC11547131
Gene lists read by software from the paper's tables and supplementary files (Rummagene). Names were converted to human gene symbols, whatever the organism studied; row order is not kept.

Column: ijms-25-11678.nxml-Table_1-Gene
Genes (8): AKT1, CXCL8, IL18RAP, MET, PIK3CA, PRKCD, TNF, TP53
